Paper: PMC11148233
Source: Rummagene, which extracts columns of genes from supplementary tables. Genes are given as human symbols even where the study used another organism, and not in the table's order.

Column: fcell-12-1382552.nxml-TABLE_1-Protein_symbol
Genes (10): NASP BASP1 PPIA LDHA S100A14 PDIA4 PDIA3 PGK1 G6PD ALDOA

Column: Table1.xls-Supplementary_Table_S1-Unnamed_1
Genes (1657): UBE2L3 CACNA2D1 C4BPA YWHAQ PSME3 AP2A2 FLG2 TSPAN1 OSBP BCAM H3C15 COPG2 LSR SQSTM1 CTSL SND1 PSMD6 VCL CEP295 TRIP13 PLOD3 ADAMTS13 RPS9 ANXA5 SEMA4B ACTN1 PGM1 RPS23 GSS XPOT GPX3 HYOU1 PSMD14 FGB PFDN2 TARS1 A1BG LUM PAPSS1 HNRNPF HCFC1 SSB SLC9A1 KRT33B PTMA PSMC3 RPL15 CALR FDPS PAK4 RPL13 MSN RPL27 DHX9 CFL1 PRTG THUMPD1 EIF4A3 PFDN1 EPCAM CPOX OGA RPL11 CAPN6 SEC23B VPS4B SLC39A8 SORT1 AGL PSMG1 CD44 RAB8A ACTB ISYNA1 CTPS1 CAND1 SSRP1 DNM1L TF CTH AMBP SARS1 PSMA5 SMC2 IMPDH2 SLC6A6 CCT7 SEMA6A CUL2 XYLT2 PREP ANP32A UBA3 COL9A3 SDF4 AKR1A1 ITGB1 MYO1B STX12 ATRN RARS1 S100A16 CORO1B NDRG1 IPO8 PAFAH1B3 TUBB8 DACH2 SYDE2 UBA1 EZR CD81 GMPPB PTS EIF4A2 HSPA6 EIF4A1 RACK1 LDHB ORM1 HAPLN1 DCPS FABP1 MYDGF KRT10 NAA10 CFH PROCR PEF1 CCT6A UBE2N PSMB4 GANAB CAPZB DERA MYO1C HPX AKR1B1 AGO2 NME1-NME2 CD109 KRT38 PCDHB4 GPC1 GSTM2 ANO6 RABEP1 KRT34 PLXNA1 PTPA NCAM1 SLC3A2 MCM7 RRM1 MON2 GRB2 CLTCL1 XRN2 HNRNPL CLEC11A SFN POLR2C GPHN NAE1 SERPINF1 ACTG1 RPS25 FBXO22 ADAM9 PTPRJ VARS1 CNTN1 F2 SLC7A5 BLMH ILF3 PGM3 NACA PSMD13 STC2 TUBB EEF1A1 HIP1R KHDRBS1 AKR1C8 ARHGAP1 TGFBR3 NUDT5 CLIP1 EEF2 CTSD GRWD1 RPL32 PPP1R12A IGFBP2 H1-5 ITIH4 TMEM132A MPP1 TWF2 RCN1 KHSRP TXNL1 POLR2E ARF4 ENG HSPBP1 HNRNPC GDPD2 RAB6A PSMC2 VPS26A H2BC26 ARPC2 CTSC UBE2O RPS12 VASP MAPRE1 JUP ST14 GMPR2 CUTA KRT13 EIF3F COPZ1 TTN HMGN2 MTAP SMS SHCBP1 H1-2 KRT78 FAH RPL18 NARS1 RRBP1 CTNNB1 PSMD12 PNO1 SERINC5 TCP1 ACHE NT5DC1 FBH1 YKT6 STXBP2 KRT14 SLC2A1 SLC30A1 EXOSC4 NPLOC4 SEZ6L2 MCM2 ARPC5 ELAVL1 ACTN4 PSMF1 DDB1 HMGB1 COPS5 AP2A1 GNG12 EHD4 OGN PPP1CB MAPK1 HNRNPA3 RPA1 FERMT2 RRAS2 CBX1 SMPDL3B RUVBL2 APOE CTSZ RPL26 CAPRIN1 LMBRD1 ARPC1B CACYBP PLD3 YBX1 ASS1 PABPC1 RBM14 GNS CALM3 SEMA7A ITIH3 PSMD4 CPVL PTGR1 DPP3 CST3 HNRNPH1 UFL1 PLXNA2 ANGPTL3 TRIP10 PAK2 DNM2 AHSG CFD PGLS GEMIN5 PRCP PFKL APPL1 CUL1 THOP1 QARS1 INSL4 H2AZ2 VPS37B UGP2 PSMB1 EPS15 RAB8B LAMA3 UGGT1 PYCR1 SLC1A3 EIF2S2 USO1 ALDOC SNRPA1 UBE2K ATP1B3 TAGLN2 ITGA6 MEMO1 SF3B6 GALK1 LIMS1 EML4 XPO1 TBC1D8 NCBP1 HUWE1 HMGA1 RBP4 AP1S1 ICOSLG BZW2 CGB2 PDCD6 RPA3 IGSF8 NPEPPS CD46 PALM3 GOLGA1 UXS1 PPP3CA HSPG2 RDX PCBP2 USP7 CUL4B SEMA4D PYGL WASHC2A ASPM PSMB5 AIMP1 RELL1 NF1 AXDND1 ADK SNRPD1 LYPLA1 MYH11 ANP32B KRT2 WDR1 C2orf72 IGF2R TPM1 NOTCH1 FARSA AGRN CSTF1 COPS2 HNRNPU ACACA TSG101 DCTPP1 COPS6 DNPEP LRG1 FAM234A C9 C1QBP C1GALT1C1 NIT2 PTCH1 SERPINE1 RPIA VTA1 DDX3X RPL8 CTNNA1 CDSN USP9X GMPS KPNA2 DDX1 SERPINB1 MGAT4A EML2 CCDC150 GRIN1 ADIPOQ DCTN1 COL5A1 CCT8 TSPAN6 USP10 ARF6 EXTL2 FREM2 NTRK3 RPA2 KRT77 GSPT1 NANS NRDC RBX1 SEPTIN6 COTL1 HBA1 ACTR2 RCC1 ME1 UBE2I CAPZA2 SET HDGF NCSTN PSME2 LAMP1 CHORDC1 ENO1 ECM1 DLG1 COL4A2 KRT16 LTF MVP CYFIP1 LCP1 HECTD1 F13A1 APOM VNN2 RPL31 AASDHPPT HPD LSM2 ATP5F1B H1-4 CHST14 ANXA6 DDX5 ATP6AP2 SLC2A3 NIN PPP6C HAVCR1 TUBB2B ATP6V1H ACTR1B ELAC2 M6PR VNN1 FKBP4 PPP2R1A ASNS CDV3 LRRC1 KRT6C TUBA1B DHX15 POSTN PPP2CA SLC29A1 STAG2 PSMB6 COL6A3 LSM8 SF3A1 RPL19 DCXR H2AC21 SERPINB9 PFKP ISM2 CCT3 CHP1 GNAI1 RANBP3 SEPHS1 EIF2A SYPL1 ZDHHC5 TPT1 NDUFAB1 AGT TXNDC17 DDX19A PARK7 EFR3A CD151 PFAS HSPA4 MST1 GNB4 MAT2A SLC7A2 PPP2R2A CNDP2 ROBO1 TXNDC5 HNRNPR HMGCS1 NUCKS1 COPG1 GOT2 BCAP31 HSPE1 AK2 CSE1L F13B ICE2 PPP6R3 PLS1 SEPTIN2 TSPAN9 HNRNPK DARS1 SMC1A MARCKSL1 PIP RPS2 ST13 CAP1 F5 PGLYRP2 NDRG3 PPM1G NEO1 MVB12A ARHGDIA HK2 IPO5 GSN VTN STOM RPS20 CEMIP2 LRP2 THBS1 FGG EIF3C NAPA MPZL1 NRBP1 ARPC3 NAMPT MPP7 LGALS3BP GOLM1 PSMC1 ANXA11 ATP6V1D COMP CD59 CADM1 MACROH2A1 RPL14 UBA2 F10 PPIB JAM3 CD276 GFUS RPS4X KHDC1L NID1 GSK3A PAPOLA ESD BAG6 LAMP2 FGA AP1B1 TPI1 SF3B2 MFAP5 C8B DSC1 COL21A1 PSMB2 NEDD4L HRNR SUPT16H SERPINA1 LDLR MYH14 CYRIB S100A7 SUGT1 TNPO1 CTNND1 VAPB SEC31A FLNB GNPDA1 CUL7 SLC1A5 XYLT1 DAPK1 PSMD7 GMFB NME1 ATG7 RPS21 RPLP0 ARL8B F9 PDIA4 ALYREF HNRNPM SHMT1 IGK ITGAV RAB23 TG KRT85 RAB1A NLRP2 GAPDH NSFL1C SPINT1 EEA1 CELSR1 EDF1 RPSA ARFGEF2 BLVRB CKMT1A EIF3B QSOX1 TPM4 YWHAB B2M MET FLII ARRB1 NAA15 HMGN1 CSF2RA DOCK9 CGA RAB21 GLTP EPRS1 MYL12A PPP4R2 ACP1 FTH1 H2BC15 CARS1 KLKB1 PUF60 CD9 PRSS8 ADRM1 PSMA4 APP ACAN HTATSF1 CSNK2B RAB11A H3-3B NAA25 RBMX DYNC1LI1 CA12 ZWILCH TSPAN4 B3GNT2 SEC24C ACTL6A RPLP2 PPIH PPP1R13L DCD SPTAN1 KPNB1 RTCB CZIB LMAN2 LMNB1 GNL1 RCOR1 TGOLN2 ELOC PPP1R14B ANXA2 RPL23A KIF13A YWHAG FLNA PKM RHOB FUBP1 SPTBN5 APOA2 ABCG2 DIAPH1 COL1A1 IGSF3 TALDO1 XRCC5 DBI CARHSP1 SRM IQGAP1 YWHAZ PHGDH P4HB HARS1 NUCLEOLIN GAMT VAMP2 FAM151A PTGES3 HSPH1 ABCA1 APOA1 TKT TUBB4B SERPING1 SCYL2 MARS1 MAN2A1 BROX AP1M2 VPS35 ILK PDCD6IP APOH RECQL POLR2B MMP2 KRT9 RGN FSTL3 DSTN LTBP1 DYNLRB2 RCC2 DPY30 H3-7 ERMN ABCB4 DPP9 CDH1 PRMT5 BSG SOD1 CDH5 QPRT GLDC SLC20A2 TNFAIP8 LGALS1 GCN1 PPME1 GDI2 PLAA ECHDC1 EFNA1 GSTA1 TCOF1 PRDX6 ATP5F1C VAT1 LYN RHOA SAAL1 AARS1 LCAT CAPN1 GNE MYL6 MIF SGTA TXNRD1 EIF4E ATP13A3 DCTN4 BANF1 YWHAE ABRACL IGF2BP1 HNRNPAB TMED10 RPS17 EIF3E ACBD5 PLEC GFPT1 NPM1 GLRX3 SLC44A1 TBCA DNAJB11 ANKRD30B SLC31A1 ATP2B4 CTSV CA2 RMDN3 SPPL2A CCT6B ACP2 LSM3 SULT1E1 SNX18 HSPA13 USP39 POLR2H VPS25 CNBP SEPTIN7 RBBP7 CLIC4 TENM3 PTP4A1 RPS18 DSG2 P2RY4 EIF3G RANBP1 DSC2 U2AF2 EPB41L2 PLXDC2 PNP FLOT1 DDX39B TLN1 GART TRHDE KPRP IST1 MERTK NECTIN2 ERO1A RPS15A RALB LAMTOR5 CLIC1 GYS1 EEF1E1 SERPINF2 ALPG H2BC21 KPNA1 BCCIP PDIA6 CUL4A NUDC PSMD11 DNAJA1 SMC4 BTD EXT1 RTN3 COL10A1 GAN RAN MRTFB CFL2 KYAT3 GPS1 ADAM10 MYOF ACTR10 PABPC4 ATP6V1G1 WDR77 PAICS OSGEP PTPRG PSMD10 ITGB5 ATP5F1A PPP1R7 FSCN1 SDCBP EIF3A LAMB1 PRDX1 LIN28B GDI1 ZW10 TNPO3 KRT5 GPI TWF1 LGMN LUC7L3 COLEC12 SLC5A6 SUB1 MCM3 GARS1 ERVH48-1 ADSS2 CD55 KPLCE CCT2 SERPINA7 VPS28 AHNAK TPR RPL3 HSPA9 RPS16 PPAT EEF1G RHEB DCTN2 RPS11 COL4A1 C4A MOB1A ITM2B TTC7B ERP29 CLDN6 NCAPG EIF5A SRC B4GAT1 CNP DYNC1I2 APOD GLO1 PPP2R5D LANCL1 LAMTOR3 COPE RNH1 SEPTIN9 SEC13 MTA2 SLC38A2 UBR4 PSMB3 PSAT1 STXBP1 PTPRF GNAO1 ADSL F11R DSP APEH RPL5 DPP4 RPS24 PSME1 PSMA6 PLXND1 RPL6 ACTR3 CHID1 TAB1 TIMP2 PPA1 DDX6 ATP6V1B2 MPST DYNC1H1 COPS8 SUMO2 GSR ELOB PYGB PEBP1 DMD GNAI2 HSP90AA1 CAPG OSBPL9 H2AC14 PPID HSPA1B RAB14 SCARB2 USP5 EIF3K KRT6A CALU OSTF1 ITGB4 RPL17 LYPLA2 BKGD SRP14 RAB7A EIF2S1 CDK1 TUBGCP5 DEPDC1B TUBA4A ANP32E KNG1 PLEKHO2 PARP1 PCBP1 KCTD12 PSMC4 AFDN GNL2 EIF3M SLC16A1 FMC1 SLC39A10 CCDC171 TSN SNAP23 CRYBA4 DNAJA2 PSMD5 CFI UBXN1 ALB PRDX2 TINAGL1 OLA1 MTREX EIF3H KTN1 KRT72 PDCL3 CDC37 SPTBN2 VBP1 RPS6 LMNA GYG1 RPL24 PLS3 RPL10 ECPAS DRG1 EIF2B1 VPS36 AHCY SAE1 GSTA3 MTHFD1 PPP4R3A SNRPE IDE FUCA2 MMP19 MYH10 IPO9 HSP90AB1 AHCYL1 EGFR SSH2 ARCN1 SDK1 TNC VLDLR CNNM4 PRDX4 G6PD SF3A3 CTNNA2 RPN1 NPTN CTSH TMSB10 FH GNAS TUBA1C NUMBL UBE2M MXRA8 PLG KATNAL2 RPL23 STARD10 GOLPH3 ALDOB LYPD3 RANGAP1 NHERF1 RPL28 EIF4G1 SRSF3 NAXE LY6E NPC2 PLOD1 CSTB CLEC3B A2M APEX1 PAF1 TPP2 HNRNPD RPS3A ALDH9A1 SCN2A PITPNB CCT4 CLTC IPO7 CHMP4B XPNPEP1 PICALM PKP2 SEMA4C DLAT LARS1 MDH1 IMPA2 ACACB RAB2A SDC4 COPS3 RAC1 H2AC20 SDK2 ANXA7 UMPS RAP1B GNAI3 SERPINA5 TFG SLC39A14 HEXB CPPED1 NIBAN2 EIF6 CORO1A API5 COPS4 MAGOHB TTLL12 TBCCD1 S100A14 GNB2 HINFP NOTCH2 RALA PTPN11 RPL27A SULT1A1 ADAMTSL4 GALNT6 FMOD LRRC47 C3 HNRNPDL CLIC3 NIF3L1 PARP4 SWAP70 PSMC5 POLR3A UBE2H S100A9 RAD23B ATP6V1B1 XPO5 HAT1 PPP1CA MYO5C THBS4 DNMT3L RAB10 RPS3 ATP6V1A PSMA1 UBE2D3 HMOX1 XAGE2 LRP1 HDAC2 SLC4A2 EEF1D KDM1A GFPT2 TUBB4A KRT18 RAP1A TBC1D13 GC IGFALS SF3A2 KRAS MRC2 GNPNAT1 NCKAP1 YES1 RPS13 EIF3L TFRC CTSB CARM1 HEBP2 PRG4 AIMP2 SNRPD3 PTPRK PFN1 MDH2 SNRNP200 FN1 PTGFRN PSMA3 C7 ARID3B DYNLL2 HMGB2 ARPC4-TTLL3 PPIA WDR12 COL12A1 TOP3B NUTF2 PCNA PAFAH1B1 BRK1 ADH5 CMPK1 LOXL2 GOLGA7 ITGA5 UBA6 FTL RPL13A PCLO PRPF8 VCAM1 RBP1 ASH1L RPL18A GGH ENO3 BST2 SLC7A4 PLTP CBX3 HSPA8 RPL9 ATP12A EPHB3 PRDX3 MEAK7 CSTF3 ALPP PSMA7 DDX42 POLR2A KRT79 DUT UBE3A HSPD1 ACTN2 LRP6 PGD COPB1 CHD8 SPARC NRAS CLDND1 ASL MTPN G3BP1 BAIAP2L1 LRRFIP1 CUL3 SYNE2 FETUB PPP4C CSNK2A1 RRM2 MASP1 KDM2B SEPTIN11 UCHL3 CYCS VPS37C SCFD1 MUC1 ATIC CAD PGP ACLY MYH9 BUB3 MRTFA ATP1A1 USP14 AP2B1 PTPRU CDC42 GAA YWHAH WARS1 APLP2 PVR SRSF7 PGM2 S100P RUVBL1 PDIA3 LAMA5 LMAN1 CSTF2 COPB2 PRKDC GOLGA4 ACTA1 RPL7A TUBB3 NLN VWF LIN7C RNPEP UFM1 FASN GNA13 RPS26 GLOD4 RAD50 TRIM28 ENOPH1 CAPZA1 MMP14 ACAT2 KRT36 KPNA4 OTUB1 SF3B3 ACP3 RPL29 KRT33A ABR KRT7 ARHGDIB GNAQ FKBP1A PEDS1-UBE2V1 VPS29 CD63 ALAD RPL12 MCTP2 TOP1 SYNCRIP TSPAN14 CRYBG1 RP2 GNG7 DSG1 LDHA RSU1 YARS1 MAP2K2 KRT31 H4C1 ATP6V1E1 SRSF2 COL1A2 PRPF19 HBB NONO PSMD3 SMC3 ARF1 RPL35A IPO4 PACSIN3 SERPINC1 PSMD1 RPL30 PPP1CC RBBP4 RPS8 SPTBN1 SNX2 DCPH1 MPHOSPH8 GBA1 RAB5C EPB41L3 PIP5K1A DNASE2 IARS1 CLU HSP90B1 DDT COPA KRT1 SNRPA KNTC1 FBLN2 FBLN1 GBE1 SMC5 PRKCSH PLSCR1 CORO1C CD47 GNG5 LRRC59 PCOLCE CCT5 UFC1 SNX5 RPS27 EPHB4 BOLA2 PAFAH1B2 KRT8 PSMG2 FURIN PRMT1 UBXN4 PSMD8 EIF2B2 NUMA1 KRT39 RPL7 FERMT3 CLSTN1 AP1G1 GCSH KRT19 MUCL1 RBM38 RAB35 SNRPN APOA4 DGLUCY PRKCI ITGA1 RPLP1 HPRT1 FARSB CLTA WDR26 IL1RAP VWA1 KRT75 SLC4A7 MICALL2 MYH4 ETF1 ERH APRT NUDT21 UGDH SLC16A3 CANX NCAPD2 SERPINH1 LAP3 STRAP NASP EIF2S3 TRIM58 SCAMP4 EIF3I AFP CCAR2 PRDX5 ACO1 BASP1 S100A11 RPS5 KRT82 PARVB KLC1 REEP5 ZNF541 GMPPA PHPT1 UPF1 RPL38 FKBP3 FOLR1 VCP RPL4 IDH1 ATP6V0D1 AHSA1 TIGAR FGFR1 SKP1 RTN4 XPO4 DDX39A HEXA HGFAC PCMT1 RPS27A KRT83 NAP1L1 H2AX EFTUD2 ALDOA MCM4 FLOT2 RPL10A MCM5 FEN1 XRCC6 HINT1 IPO11 ECE1 OGFOD1 TIA1 ACY1 EHD3 CPB2 BPNT1 CDK2 DRC11L PPIC BAX STIP1 NAGK CHIA PRPS1 OMD ARMC8 CPN1 PEPD TXN GM2A RPL21 ACTR1A BAG2 DNAJC5 CARMIL3 GPC4 EEF1B2 PGF OXSR1 HMGB3 ACOT7 APOB CSNK2A2 B4GALT1 PSMA2 ADGRG1 LAMTOR2 TPM2 MIX23 SLC44A2 CAST SF3B1 CPSF3 GNB1 ITIH1 CLUH TIPRL RAP2C COL6A1 PA2G4 SUPV3L1 ALDH7A1 OSBPL11 VAMP7 VAMP8 XPO7 ISOC1 LCN1 ENAH PSMC6 RPS15 MATR3 PSAP KARS1 ATP6V0C PGAM1 FKBP15 PROS1 PDCD5 ILF2 PGK1 DMBT1 SNRPF FAT2 AP2M1 MYO18A MAT2B RHOC CD99 RAB1B PSMD2 ALDH16A1 HNRNPA1 DAG1 TMPO USP15 HSPA5 LAMA1 CASP14 FNTA DDX17 LTA4H LASP1 LIN28A PTBP1 PAWR MCM6 AMY2A PACSIN2 ATXN10 EIF3D GRHPR SNX6 HNRNPA2B1 PXN ACTBL2 KRT35 TPM3 SPAG9 CAPNS1 S100A10 KPNA3 RAD21 STMN1 NEDD8 UBA5 CCBE1 TWNK LAMC1 GSTP1 PRPSAP2 IGL PSMB7 GOT1

Column: Table1.xls-Supplementary_Table_S2-Supplementary_Table_S2_Differentially_expressed_proteins_between_3D_and_2D_EVs
Genes (151): SLC3A2 GNAI3 CTNNA2 HNRNPM H2BC21 CHID1 RPL9 GNB1 LRP2 SLC2A1 FREM2 HMGB1 HNRNPR SNRPD3 S100A14 SLC16A1 B2M ACP2 RAP1A HYOU1 PRDX3 CNNM4 HSPD1 ITGA6 ATP1B3 PACSIN3 NPC2 LAMA1 LAMA5 PLOD1 RP2 DBI RCC2 GNG5 CPVL SDC4 ENG ATP1A1 GNA13 MYO1B DERA HSPE1 JUP MDH2 PARK7 CTNNB1 ITGB5 HSPA9 HSPG2 CTNNA1 SNAP23 RAP1B CA12 GCN1 AFDN GNG12 DLG1 SLC7A5 C2orf72 EPCAM KRAS H3C15 GNB2 SF3B2 GOLGA7 BASP1 GNAS EPB41L3 BSG STXBP1 GNAI1 VAT1 SLC9A1 MARCKSL1 RRBP1 MACROH2A1 GNB4 SLC29A1 ATP2B4 LMAN2 ST14 DPP9 RALB CTNND1 ANO6 H2AC21 DNAJC5 H2AC20 SLC1A5 CGB2 SLC7A2 ITGB4 SLC16A3 CKMT1A EGFR RRAS2 ALPG POLR2A HNRNPC LRRC1 SLC30A1 MPP7 NPTN YES1 S100A10 MAGOHB AHCYL1 GM2A RDX MMP19 EPB41L2 CD276 AHNAK RAC1 GOT1 C1QBP SERPING1 CST3 RPS15A NHERF1 COL4A1 MATR3 PTGFRN CLU VWA1 TXNRD1 MYOF LAMC1 RAB35 CNP MTA2 SOD1 VAMP8 CHP1 RPL31 MPZL1 CCBE1 CALM3 AGRN H4C1 LOXL2 LIN7C HAPLN1 ANXA2 MMP14 RALA SEC24C RAB5C RPLP2 H2BC15 B4GAT1

Column: Table1.xls-Supplementary_Table_S6-Supplementary_Table_S6_Proteins_commonly_found_in_JAr_EVs_and_human_embryo_secretions
Genes (115): EEF2 SOD1 CCT3 PGD AGL BLMH NLRP2 STMN1 JUP CCT4 PGK1 USP5 PSMA7 PCNA TKT PSMA5 GYG1 SPTBN2 P4HB GSTP1 SFN LMNA HSPE1 RPL12 S100A11 MVP RPSA VCP MYH9 G6PD CCT8 CCT2 AHCY RPL7 DPP3 TPM3 IDE RAN LDHB HSP90AB1 CLTC LASP1 PNP RPL18 RPL13A VAT1 ATP5F1B TCP1 PSMA3 CSTB TUBB8 RPL4 IDH1 ALDOA DSP HSP90B1 UGP2 GAPDH HSPA8 RPL21 TRIM28 CALR TPI1 AKR1B1 RPL27A HSPA5 PDIA3 FH S100A14 TAGLN2 YWHAH PSMB2 CSE1L TXN PPIA CCT5 HSPD1 LYPLA1 RPL10A RPL11 EEF1G RPL15 FTL PPIB PRDX2 ADSL CCT6A PSMB6 YWHAE APEH NASP RPL13 HNRNPA1 PDIA4 CFL1 PSMA6 ECM1 BASP1 LDHA PARK7 EEF1D YWHAZ PRDX1 VCL GOT1 RPS2 PKM RPS8 ENO1 PSMB1 HSP90AA1 GDI2 RPL31 ANXA2 HSPA9
